Paper: PMC10651876
Source: Rummagene, which extracts columns of genes from supplementary tables. Genes are given as human symbols even where the study used another organism, and not in the table's order.

Column: BLOOD_BLD-2023-021120-mmc2.xlsx-Table_S2_-_ChIP_summary-Antibody
Caption: Supplemental Tables
Genes (10): CTCF ERG FLI1 GATA2 LMO2 LYL1 RUNX1 SPI1 STAG2 TAL1

Column: BLOOD_BLD-2023-021120-mmc2.xlsx-Table_S4_-_Heptad_CREs-Unnamed_0; BLOOD_BLD-2023-021120-mmc2.xlsx-Table_S6_-_Statistics-TF
Caption: Supplemental Tables
Genes (7): ERG FLI1 GATA2 LMO2 LYL1 RUNX1 TAL1

Column: BLOOD_BLD-2023-021120-mmc2.xlsx-Table_S5_-_Gene_lists-Unnamed_5
Caption: Supplemental Tables
Genes (606): ACE ACP5 ACSL4 ACTL6A ADAMTS4 ADIPOR1 ADK ADORA3 ADPRS ADRA2A AFF1 AGAP3 AGO2 AGO3 AHI1 AHNAK AIMP2 ALAD ALDH1A1 ALG5 AMMECR1L ANAPC7 ANGPT1 ANKRD17 ANKRD61 ANTXR2 ANXA4 ANXA7 AP1G1 AP3M1 AP3M2 AP4S1 APOBEC4 APOL3 APPL1 ARF4 ARHGAP17 ARHGEF37 ARID1A ARIH1 ARK2N ARMC6 ARPC5 ASAH1 ATG10 ATP2C1 ATP6V0A2 ATP6V0E1 ATP6V1A ATRIP ATXN1L B3GNT2 BABAM1 BANF2 BCL2L2-PABPN1 BCOR BHLHE40 BICRAL BIRC2 BIRC3 BLTP3A BMP2K BRD10 BRPF3 BSCL2 BSN BSPRY C10orf143 C11orf68 C11orf98 C12orf57 C14orf119 C15orf40 C1RL C1orf50 C2CD4A C6orf52 C9orf43 CALR CAP1 CAPS CARMIL1 CASP10 CASP8 CBLL1 CBX5 CCDC13 CCDC142 CCDC51 CCDC6 CCM2 CCP110 CDC26 CDC42BPG CDC6 CDCA5 CDK5 CDK6 CEP135 CEP350 CEP57 CEP95 CFDP1 CFLAR CHD9 CHIT1 CHRAC1 CKLF CKLF-CMTM1 CLEC2B CLEC2D CMSS1 CNOT7 CNPY3 CNR2 COL28A1 COPZ1 COQ7 CREBRF CSF2RB CSNK1A1 CSNK1G1 CSTF3 CTBS CTCF CTHRC1 CTNNBL1 CTSA CWC15 CXCL2 CXCL3 CYB5R1 DALRD3 DAO DBF4 DCAF17 DCAF7 DCP1A DDX5 DEDD DENND6A DIP2B DNAAF2 DNAH7 DNAJC9 DNASE2 DNTTIP2 DOK2 DPH3 DR1 DSTYK DUSP1 DUSP15 ECD EEF2K EFCAB9 EIF2AK1 EIF4G2 EIF5 ELF1 ELMOD3 ELOVL5 EMC1 EMC6 EMG1 EMID1 EML3 ENDOD1 ENOSF1 EP300 EPB41 ERCC4 ETNK1 ETV6 EZH2 FAM117A FAM149B1 FAM220A FAM76B FARSA FASTK FBXO33 FBXO34 FBXW11 FES FGG FGL1 FMNL3 FNDC8 FNIP1 FOXP1 FOXS1 FRMD8 FRYL FTL FZD7 GABARAPL2 GADD45A GALE GANAB GATA2 GATAD2B GBP5 GCDH GDE1 GEMIN2 GGCX GGT6 GHRH GLUL GMCL1 GNA15 GNAQ GNG3 GNL2 GNPDA1 GNPTAB GORASP2 GOSR1 GPATCH8 GPR84 GPRC5B GPX1 GSTA4 GUSB GYS1 H1-4 H1-5 H2AC11 H2AC12 H2AC13 H2AC14 H2AC15 H2AC16 H2AC17 H2AC7 H2AC8 H2BC11 H2BC12 H2BC13 H2BC14 H2BC15 H2BC17 H2BC4 H2BC5 H2BC7 H2BC8 H3C10 H3C11 H3C12 H3C4 H3C6 H4C11 H4C12 H4C13 H4C4 H4C5 H4C9 HACD1 HASPIN HAUS2 HAUS8 HBB HBP1 HDDC3 HESX1 HEXA HIF1A HIPK3 HMGCL HNRNPA1 HNRNPLL HNRNPR HNRNPUL2 HOMER2 HOMEZ HSPB6 HYCC2 HYOU1 IFNGR2 IFT27 IFT57 IFT81 IGFLR1 IMPDH2 INO80B INO80C INPP5D INTS5 INTS6 IP6K1 IPO8 IQCK IRF2BP2 ITGA4 ITGA5 ITGB7 ITSN2 JAK2 JARID2 JKAMP KANSL1L KARS1 KAT7 KCNN1 KCTD13 KDM4D KIF2A KLF1 KLHDC2 KLHDC4 KLHL12 KMT2B KNOP1 L3HYPDH LAPTM5 LBHD1 LCMT1 LCP1 LIN37 LMO2 LNP1 LPXN LRAT LRP12 LRRC23 LRRC57 LRRC63 LYN LYPLA2 LYRM7 MACROH2A1 MAML3 MAN1A1 MAP3K5 MAPK14 MARCHF8 MAST3 MAT2A MATR3 MBD5 MBNL1 MCM9 MCTP2 MEAF6 MED17 METTL5 METTL8 MGME1 MICOS10-NBL1 MICU3 MINPP1 MROH8 MRPL53 MRPS16 MRTO4 MSI2 MTA2 MTDH MTF1 MTMR3 MYB MYBBP1A MYC MYG1 MYH9 MYL12A MYL12B MYO9B N4BP2 NAA50 NABP1 NARS1 NBL1 NCBP1 NCK1 NDUFA11 NDUFAF3 NDUFB3 NFE2 NIPBL NKX2-3 NOL11 NOP58 NT5C3A NUCB1 NUP153 NUTM1 ODAD3 ORC4 OXNAD1 P2RX1 P3H1 P4HA1 PACS1 PADI2 PAK1IP1 PANK2 PAPOLA PCDH12 PCM1 PDE12 PDZD8 PEX26 PFDN5 PHB2 PICALM PIGV PIM2 PITPNC1 PKIG PLEK PLEKHA4 PLXNB1 PMS2 PNN PNRC2 POLG2 POLR3E PPIA PPM1H PPOX PPP1R15A PPP1R3E PPP3CB PRDM10 PRKCQ PRKCSH PROM1 PROSER3 PRPF4 PRPSAP1 PSENEN PSMD12 PTPN6 QTMAN RABIF RAD23A RALGPS2 RAMAC RAPGEF2 RAPGEF6 RBBP4 RBM14 RBM14-RBM4 RETSAT RFFL RFTN1 RFX5 RGS16 RHOA RNASEL ROCK1 ROM1 RPA2 RPL21 RPL30 RPL36AL RPL7L1 RRBP1 RUVBL2 SAP130 SCYL1 SEC23A SENP6 SERINC3 SESN3 SETD2 SETD5 SGMS1 SIAH2 SLC12A6 SLC19A2 SLC25A40 SLC25A45 SLC26A8 SLC2A1 SLC35A2 SLC35D1 SLC40A1 SLC45A3 SLC4A2 SLC51A SLC71A1 SLC7A5 SLMAP SMARCA5 SNAPC1 SNX5 SOCS1 SP100 SPATA25 SPRY1 SRGN SRSF8 SSBP2 STAT5A STAT5B STK10 STOM STRN3 STX5 SUGP2 SUV39H1 SYCE2 TACO1 TAF12 TAF1D TAF5L TAF6L TAL1 TARBP1 TAX1BP3 TBCC TCAIM TCTA TEC TERF2IP TEX54 TFRC TGM5 THAP2 THOC1 TIMM17B TIMM23 TK2 TKT TLK1 TMA7 TMBIM6 TMEM14C TMEM165 TMEM170A TMEM179B TMEM223 TMEM231 TMEM269 TMPO TMUB1 TOMM70 TPD52 TPP2 TRAK1 TRAPPC6B TRIM24 TRNAU1AP TSLIG1 TSTD2 TTC31 TTC9C TTLL9 TULP2 TUT1 TUT7 TYMS U2AF1L4 UBASH3B UBE2L6 UBR3 UBR4 UCP2 UFC1 ULK4 UNC45A UQCC3 URB2 USP21 USP42 USP54 USP6NL VAMP8 VAV3 VMAC VPS11 VPS13C VPS37A VPS51 WAS WBP1 WBP4 WDR31 WDR6 WDR74 WDR89 WTAP XPO7 YBX3 YLPM1 YTHDF2 ZBED5 ZBTB38 ZCCHC13 ZFAND4 ZFAND6 ZFP62 ZFP91 ZFPL1 ZFPM2 ZNF326 ZNF436 ZNF44 ZNF442 ZNF525 ZNF804A ZNF845 ZNRF2

Column: BLOOD_BLD-2023-021120-mmc2.xlsx-Table_S5_-_Gene_lists-Table_S5B_-_Lineage_specific_gene_lists_used_for_Figure_5
Caption: Supplemental Tables
Genes (507): ABCB1 ABCC12 ABLIM1 ABTB3 ADAM22 ADARB1 ADGRD1 ADGRG6 ADGRL1 AGXT AK1 AKAP9 ALCAM ANGPT1 ANK3 ANKS1B ANKZF1 ANOS1 AQP4 ARFRP1 ARHGAP32 ARHGAP42 ARHGEF10 ARHGEF28 ARL4C ASH1L ASXL1 ATP8B4 ATXN1 BAALC BACE2 BCL11A BCL2L11 BCL9L BEND5 BEX1 BICC1 BKGD BMP8A C2orf69 C9orf152 CACNA1C CACNB2 CALN1 CAMTA1 CASTOR2 CAVIN3 CBX6 CBX7 CCAR1 CCDC112 CCDC136 CCDC185 CCDC71 CCL19 CCL27 CCM2L CCSER1 CD109 CD164L2 CDIP1 CDK14 CERS4 CFH CGNL1 CHIC1 CHN1 CHRNA6 CHRNB1 CHST2 CILK1 CLDN3 CLEC2L CLIP4 CLPS CNTN1 COBLL1 COL18A1 COL4A1 COL5A1 CPSF2 CPXM1 CRHBP CRIM1 CSAD CTNNAL1 CTSL CXCL14 CYLD CYP2D6 CYP2E1 CYP2J2 DACH1 DAPK1 DCAF6 DDIT4 DDX5 DEF8 DLK1 DNAJB13 DNAJB9 DNAJC21 DNM1 DNMT3A DOCK8 DOCK9 DRAM1 DSG2 DST DUSP15 DUSP5 DUSP6 DYDC1 DYRK4 EFNA3 EFNA4 EFNB2 EGR1 EGR3 EIF5 ELAPOR1 ELAVL4 ELK3 EMCN EMP1 ENG EPB41L2 EPC1 EPHA5 ERG ESR1 ETV1 ETV3 EXT2 EYA2 FAAH FAM110B FAM168A FAM168B FAM169A FAM181B FAM3C FBXW12 FGD5 FGF19 FILIP1 FKBP7 FLRT3 FLT3 FMN2 FNBP1 FOXB2 FOXN3 FOXO1 FRMD4B FRMD8 FSTL1 GAA GAPDHS GARIN5A GATA3 GATAD2A GBP6 GCNT2 GDAP1 GEM GJD2 GLA GLB1L GM2A GNL1 GPRC5B GUCY1A1 H2AC18 H2BC10 H2BC5 H2BC6 H2BC8 HAVCR1 HBEGF HES1 HLA-DRB4 HLF HM13 HNRNPR HOOK1 HOPX HOXA10 HOXA3 HOXA5 HOXB2 HOXB3 HP1BP3 HSD3B2 HSP90B1 HTR1F HYAL1 IFI44 IFIH1 IFT122 IFT43 IFT81 IGDCC4 IGF1R IL36A IL4 INPP4B INPPL1 INSIG1 IPO11 IQGAP2 ITGA3 ITGA9 ITIH5 ITSN2 JADE1 JAG2 JAM2 JAM3 JUN KAT6A KAZALD1 KBTBD8 KCNJ6 KCNK15 KDF1 KDM2A KIF5A KIF6 KLF4 KLHL26 KMT2A KNDC1 KRT27 KRT7 KSR1 LACTB LAMB2 LAPTM4B LARGE1 LCA5 LDB2 LDHAL6B LENG8 LGI3 LHX9 LIX1L LONP2 LPAR4 LPP LRCH4 LRRC49 LRRTM4 LYPD1 MAFF MAFK MAP7 MARCHF10 MARCHF9 MAST2 MBOAT2 MCTP1 MECOM MEF2D MEIS1 MET MEX3A MGA MLLT3 MREG MSI2 MSMO1 MUCL1 MYCBP2 MYO10 MYO5C MYOM1 NAA30 NBEA NCOA2 NFATC2 NFE2L3 NFIX NFKBIA NFKBIE NKAIN3 NKX2-8 NMT1 NPR3 NPY1R NR4A1 NR4A2 NRXN1 NRXN3 NSD3 NSRP1 NT5DC3 NTRK3 OCLN OGT OSER1 P2RX4 PADI6 PAIP1 PALMD PAM PARD6G PCDH1 PCDH9 PCGF2 PCK1 PCLO PCNX1 PDC PDE10A PDE4B PDF PEAK1 PEBP1 PEX11A PGLYRP2 PHLPP1 PIERCE1 PITPNC1 PKD2 PLAC8L1 PLN PLSCR4 PLXDC2 PNISR PNP POFUT3 POLR2A PPP1R16B PPP1R9A PRCD PRDM1 PRDM16 PRKACB PRKCE PRKCH PRKG1 PROCR PROM1 PROX1 PRR16 PRRT3 PRRX1 PTGR1 PTK2 PTPN21 PTPRK PTPRZ1 PYGM RAB33A RASAL2 RASD1 RBBP6 RBM28 RBM7 RBP1 RBPMS RBX1 RCC2 RCSD1 REST RFPL4B RGCC RHOQ RILPL1 RIMKLB RLIM RNF125 RNF151 ROBO4 RORA RORC RPL31 RPS6KA3 RRAS RSL1D1 RUNX2 S100A5 SAMD10 SASH1 SCAF11 SCAPER SCARF1 SCP2D1 SEC14L3 SEL1L3 SEMA3D SEMA4C SEPTIN3 SERPINB8 SETBP1 SGSM1 SHROOM3 SIAH2 SIX5 SKI SKIL SLC12A2 SLC16A5 SLC16A9 SLC17A9 SLC23A2 SLC25A30 SLC25A36 SLC35F1 SLC41A1 SLC6A15 SLC9B2 SLIT2 SLTM SMAD7 SMARCA1 SMARCA2 SMC5 SMIM17 SMYD3 SOCS2 SOCS5 SOS1 SPATA7 SPINK2 SPRR1A SPTBN1 SREK1 SRGAP1 SRGAP3 ST3GAL6 ST8SIA4 STARD6 STX1B SULT4A1 SV2A SYN2 SYNPO SYT11 TBXA2R TCEAL9 TCF12 TCF25 TCF4 TCF7L1 TCTN2 TFPI TGOLN2 TIE1 TINF2 TMEM107 TMEM144 TMEM200A TMEM38B TNFRSF8 TNS1 TPT1 TRAF1 TRIM61 TRIM9 TSBP1 TSPAN13 TSPAN6 TTLL7 TWIST2 UFSP2 USP34 USP38 UTRN VAMP2 VDR VLDLR VNN1 VPS37A WDR91 WNT6 WWC2 YES1 ZAN ZBTB20 ZBTB37 ZBTB39 ZBTB4 ZC2HC1A ZC3H12C ZCCHC7 ZDBF2 ZDHHC17 ZDHHC21 ZEB1 ZFP1 ZFP92 ZKSCAN1 ZKSCAN2 ZMYM6 ZMYND11 ZMYND8 ZNF165 ZNF260 ZNF354A ZNF467 ZNF784 ZNF845 ZRANB1 ZRSR2 ZXDB

Column: BLOOD_BLD-2023-021120-mmc2.xlsx-Table_S5_-_Gene_lists-Unnamed_8
Caption: Supplemental Tables
Genes (81): ABCC12 ABTB3 ASXL1 BKGD CACNB2 CCAR1 CILK1 CYLD DAPK1 DDIT4 DNAJB9 DOCK8 DUSP6 EGR1 ELK3 EMP1 GATAD2A GUCY1A1 H2BC10 H2BC6 HBEGF HLF HNRNPR HOXA3 HSP90B1 HTR1F IGF1R INSIG1 IPO11 IQGAP2 JADE1 KAT6A KLF4 LAPTM4B LCA5 LIX1L LRCH4 MCTP1 MEIS1 MSI2 MSMO1 MYCBP2 MYO10 NFKBIA NSD3 OSER1 PHLPP1 PNP POFUT3 POLR2A PPP1R16B PRR16 RBM7 RBX1 RNF125 RPL31 RSL1D1 RUNX2 SLC12A2 SLC25A30 SLC25A36 SOS1 SRGAP1 SRGAP3 ST3GAL6 TCF12 TCF7L1 TINF2 TPT1 USP34 USP38 UTRN ZBTB39 ZBTB4 ZC3H12C ZDHHC17 ZKSCAN1 ZKSCAN2 ZMYM6 ZNF260 ZNF354A

Column: BLOOD_BLD-2023-021120-mmc2.xlsx-Table_S5_-_Gene_lists-Unnamed_9
Caption: Supplemental Tables
Genes (181): ACIN1 ADAM10 ADAM9 ADIPOQ ANXA1 ANXA3 AP3B1 APCS AZU1 BCR BMP4 C1QC C5 CAMP CBFA2T3 CBFB CCL3 CCL5 CCR2 CD177 CD300A CD33 CD4 CD44 CD74 CDK2 CDK4 CDK6 CDKN1A CEACAM1 CEBPA CEBPB CEBPE CITED2 CREB1 CSF1 CSF1R CSF2 CSF3 CSF3R CTNNBIP1 CTSG CUL4A CXCL6 CXCL8 CXCR2 DCSTAMP DEK DHRS7B DNASE1 DNASE1L3 DYSF E2F1 ENPP3 EP300 EVI2B F2RL1 FASN FCER1G FCGR2B FER1L5 FES FLI1 FN1 FOXP1 GATA1 GATA2 GFI1 GPR68 GRN H2AC20 H2AC6 H2AC7 H2AX H2AZ1 H2AZ2 H2BC1 H2BC11 H2BC12 H2BC13 H2BC21 H2BC26 H2BC4 H2BC5 H3-3A H3-3B H3C12 H3C13 H3C14 H3C4 H4C11 H4C3 H4C8 HAX1 HCLS1 HLA-DRB1 HOXA7 HYAL2 ICAM1 ICAM2 IFI16 IFNG IL15 IL18 IL1A IL25 IL31RA IL34 IL5 IL6R INPP5D IRF7 ITGA4 ITGAL ITGAM ITGB1 ITGB2 JAGN1 JUN KARS1 KLF5 KMT2A KMT2E L3MBTL3 LBR LEF1 LILRA2 LILRB4 MED1 MT1G MYB MYC MYD88 MYH9 NKAP NPY PDE1B PECAM1 PIR PLA2G2A PLPP6 PML PPARG PRAM1 PREX1 PRG3 PRKCD PTAFR RARA RUNX1 RXRA SCNN1B SELE SELL SELP SELPLG SP3 SPACA3 SPI1 SRP54 STAT3 STX4 STXBP2 STXBP3 SYK TAL1 TESC TFDP1 TFDP2 THOC5 TNF TRAF3IP2 TRIB1 TYROBP VAMP2 VAMP7 VAMP8 VEGFA ZBTB46 ZFP36L1 ZFPM1

Column: BLOOD_BLD-2023-021120-mmc2.xlsx-Table_S5_-_Gene_lists-Unnamed_10
Caption: Supplemental Tables
Genes (40): ACIN1 AP3B1 CD44 CD74 CDK6 CREB1 EP300 H2AC20 H2AC6 H2AX H2AZ2 H2BC11 H2BC12 H2BC13 H2BC21 H2BC26 H2BC4 H2BC5 H3-3A H4C3 HAX1 ICAM2 INPP5D ITGA4 ITGAL KMT2E MYC MYD88 MYH9 PML SELL SELPLG SP3 SPI1 STAT3 STX4 STXBP3 TFDP2 TYROBP VAMP8

Column: BLOOD_BLD-2023-021120-mmc2.xlsx-Table_S5_-_Gene_lists-Unnamed_11
Caption: Supplemental Tables
Genes (339): A2M ABCB6 ABCG2 ACKR1 ACOX2 ACP5 ACSL6 ADAM9 ADD1 ADD2 ADIPOR1 AGPAT4 AHSP ALAD ALAS2 ALDH1L1 ALDH6A1 ANG ANK1 ANXA1 APOA1 APOC1 APOC2 APOC3 APP AQP3 ARF4 ARHGEF12 ARL2BP ASNS ATG4A ATP6V0A1 BACH1 BCAM BLVRA BLVRB BMP1 BMP2K BNIP3L BPGM BSG BTG2 BTRC C1QA C1R C1S C2 C3 C8A C8B C8G C9 CA1 CA2 CAPN2 CAPN5 CASP9 CAST CAT CCDC28A CCND3 CD9 CDC27 CDR2 CFB CFD CFH CFI CIRSR CLCN3 CLIC2 CLU COL4A1 COL4A2 COL4A3 COL4A4 COL4A5 COL4A6 COMP CPB2 CPN1 CPOX CPQ CRIP2 CSRP1 CTNS CTSB CTSE CTSH CTSK CTSO CTSV DAAM1 DCAF10 DCAF11 DCT DCUN1D1 DMTN DPP4 DUSP14 DUSP6 E2F2 EIF2AK1 ELL2 ENDOD1 EPB41 EPB42 EPOR ERMAP EZH1 F10 F11 F12 F13B F2 F2RL2 F3 F8 F9 FBN1 FBXO34 FBXO7 FBXO9 FECH FGA FGG FN1 FN3K FOXJ2 FOXO3 FTCD FURIN FYN GAPVD1 GATA1 GCLC GCLM GDA GDE1 GLRX5 GMPS GNB2 GNG12 GP1BA GP9 GSN GYPA GYPB GYPC GYPE H1-0 H4C3 HAGH HBB HBD HBQ1 HBZ HDGF HEBP1 HMBS HMGCS2 HNF4A HPN HRG HTATIP2 HTRA1 HTRA2 ICAM4 IGSF3 ISCA1 ISCU ITGA2 ITGB3 ITIH1 KAT2B KDM7A KEL KHNYN KLF1 KLF3 KLF7 KLK8 KLKB1 LAMP2 LEFTY2 LGMN LMO2 LPIN2 LRP1 LRP10 LTA4H MAFF MAP2K3 MARCHF2 MARCHF8 MARK3 MASP2 MBL2 MBOAT2 MEP1A MFHAS1 MGST3 MINPP1 MKRN1 MMP1 MMP10 MMP11 MMP14 MMP15 MMP2 MMP3 MMP7 MMP8 MMP9 MOCOS MOSPD1 MPP1 MSRB2 MST1 MXI1 MYL4 NARF NCOA4 NEK7 NFE2 NFE2L1 NNT NR3C1 NUDT4 OLR1 OPTN OSBP2 P2RY1 P4HA2 PC PDGFB PDZK1IP1 PECAM1 PEF1 PF4 PGLS PICALM PIGQ PLAT PLAU PLEK PLG PPOX PPP2R5B PRDX2 PREP PROC PROS1 PROZ PRSS23 PSMD9 RABIF RAC1 RAD23A RANBP10 RAP1GAP RAPGEF3 RBM38 RBM5 RCL1 RGN RHAG RHCE RHD RIOK3 RNF123 RNF19A S100A1 S100A13 SDCBP SEC14L1 SELENBP1 SERPINA1 SERPINB2 SERPINC1 SERPINE1 SERPING1 SH2B2 SIDT2 SIRT2 SLC10A3 SLC11A2 SLC22A4 SLC25A37 SLC25A38 SLC2A1 SLC30A1 SLC30A10 SLC4A1 SLC66A2 SLC6A8 SLC6A9 SLC7A11 SMOX SNCA SPARC SPTA1 SPTB SYNJ1 TAL1 TCEA1 TENT5C TF TFDP2 TFPI2 TFRC THBD THBS1 TIMP1 TIMP3 TMCC2 TMEM9B TMPRSS6 TNRC6B TNS1 TOP1 TRAK2 TRIM10 TRIM58 TSPAN5 TSPO2 TYR UBAC1 UCP2 UROD UROS USP11 USP15 VEZF1 VWF WDR1 XK XPO7 YPEL5

Column: BLOOD_BLD-2023-021120-mmc2.xlsx-Table_S5_-_Gene_lists-Unnamed_12
Caption: Supplemental Tables
Genes (91): ABCB6 ADIPOR1 AGPAT4 ALAD ANG ANXA1 APP ARF4 ARL2BP BLVRA BMP2K BNIP3L CASP9 CAT CCDC28A CCND3 CDC27 CLCN3 CLU DAAM1 DCAF10 DCAF11 DUSP6 EIF2AK1 ELL2 ENDOD1 F8 FBN1 FBXO34 FOXJ2 GAPVD1 GCLM GDE1 GMPS GNB2 HDGF HMBS HTRA2 ISCA1 KAT2B KHNYN KLF3 KLF7 LAMP2 LPIN2 MAP2K3 MARK3 MINPP1 MKRN1 MOSPD1 NCOA4 NEK7 NNT NUDT4 OPTN PGLS PICALM PLEK PPOX PPP2R5B PROS1 PSMD9 RABIF RANBP10 RCL1 RHCE RIOK3 SDCBP SIDT2 SIRT2 SLC10A3 SLC25A38 SLC2A1 SYNJ1 TAL1 TCEA1 TFDP2 TFRC TMCC2 TMEM9B TNRC6B TOP1 TRAK2 TRIM58 UCP2 UROD USP11 VEZF1 VWF WDR1 YPEL5
